Gene lists read by software from the paper's tables and supplementary files (Rummagene). Names were converted to human gene symbols, whatever the organism studied; row order is not kept.

Genes (13): ADAMTS1 ADM ASNS ATF3 CFTR CH25H CXCL2 DDIT3 EGR1 FOS HMOX1 JUN JUNB
Column: 41065_2022_236_MOESM1_ESM.docx-2-Search_term; 41065_2022_236_MOESM1_ESM.docx-2-Match_term; 41065_2022_236_MOESM1_ESM.docx-2-Gene
Caption: C − type lectin receptor, NF − kappa B, and GnRH signaling pathways (Table S**1**)  Additional file 1: Table S1 KEGG enrichment outcomes of the common genes. Table S2 GO analysis of the common genes. Table S3 Drug gene interactions of the DEGs acquired from the RRA analysis and hub gens

Paper: PMC9167514
